Source: Rummagene, which extracts columns of genes from supplementary tables. Genes are given as human symbols even where the study used another organism, and not in the table's order.

Genes (10): ACOT7 ACTB BNIP3 FKBP4 HSP90AA1 HSPA1A HSPB1 IL6 RBM3 SDS
Column: 41021_2023_271_MOESM1_ESM.docx-0-Gene_name
Caption: The total RNA was isolated from PBMC samples using TRIzol reagent (**1**)  Additional file1: Fig. S1. Exploratory analysis for genome-wide expression patterns of samples. Table S1. Primer sequences used in qRT-PCR for gene expression analysis. Table S2. Major heat shock induced differentially expressed genes and their functions

Paper: PMC10152620
